Paper: PMC3840150 (part 1 of 2)
Source: Rummagene, which extracts columns of genes from supplementary tables. Genes are given as human symbols even where the study used another organism, and not in the table's order.

Column: NIHMS498343-supplement-1.xls-Supp_Table_4-Supplementary_Table_4_Target_genes_of_differentially_expressed_miRNAs
Caption: cortex (VFC; BA 44,45), hippocampus (HIP), or cerebellum (CER) were retained (82 total samples, **Supplementary Table 11**)
Genes (1888): SOCS6, FGF2, CEP68, RTKN2, LRRC40, AP2A2, DHX40, MBLAC2, RBAK, NONO, ALPK3, WDR26, PCYOX1, ACER2, NPL, XPO1, WWC3, KLF11, NUAK1, TNRC6B, BNC2, CALD1, ERGIC1, ALPL, MYSM1, IGF2BP2, SLC7A11, CHST1, TGIF2, ZNF277, PARG, GALNT2, PHLPP1, MLLT1, MTMR9, CREB5, PTBP2, CUX1, ELMOD1, CACNB4, COL10A1, ANKRD49, ETNK1, ZNF516, SEMA4F, MED1, CCNE2, FABP2, PDE4A, USP25, CNOT6L, WARS1, LRP2, NOL4, RMND5A, SLC26A7, TARDBP, RAP2A, PUM1, DMD, RPH3A, UBP1, SHC4, MGAT4B, ARPP19, NAV1, PTPRD, DDX18, SLC25A42, MRAS, ZBTB26, KCTD9, ZNF655, TACC1, CCN2, CCT5, TBXT, ENTPD7, POC1B-GALNT4, WDR82, SLITRK4, TNFSF10, CPEB3, ITPR2, CDC42BPA, ZNF362, XYLT1, MIDEAS, DIP2B, PPP3CC, SLC25A25, PPARGC1A, SPSB1, WDFY3, PDE7B, SKIDA1, PURB, CTDSPL, OCRL, EFNB3, GABRB3, GPATCH2, SLC22A7, BRWD1, BAZ2B, TTC28, SPEN, FOXP1, UBE2G1, ABTB2, ZNF292, RNF222, PXYLP1, DOCK3, RBM12, ZBTB34, GPR37, KCNQ3, HAPLN1, SLC35A4, NCKAP5, COL12A1, ERBB3, ABCC1, EPHA7, MICAL3, FLI1, PRDM1, RAB28, CROT, ABHD3, FUT8, HCAR3, SH3GLB1, DOT1L, ANOS1, HS2ST1, PGAP1, KCNK3, INO80D, ATXN10, IGSF11, CSPG4, MTMR12, ARAP2, MPDZ, LGR4, NPAS2, SVOP, ARFGEF3, TRIQK, QSER1, SAMTOR, PAXBP1, SENP1, MDM4, HSPA5, AHR, PABPC1L2B, ZNF830, SNX27, CAMK2G, MEX3B, MAPK1IP1L, DCC, FAM91A1, PRRX1, SLC16A1, SFMBT2, CDH8, RBMS1, PCDHAC1, COA4, PSMA5, CGN, MRE11, PRRC1, KATNAL1, USP31, ABHD5, TSHZ1, CIRBP, RUNX2, NAA15, CFAP418, SDC2, MEF2A, TRPC3, KIF26B, FBXO9, KCTD15, LAMA2, KPNA6, CSNK1G1, ABLIM2, ARRDC3, NSL1, SGMS2, MXD1, SYT2, COL1A1, EIF4EBP2, GCSH, TAC1, ABHD13, CBL, YWHAH, PHF2, RAB3D, SRSF3, SPOP, GALNT7, ZNF614, SAMD12, EYA4, HNRNPUL2, MTCL2, ERRFI1, FUT4, AGO4, NTRK2, MID2, TSN, SMIM15, CLCN5, DCTD, TTPA, NINL, RLF, EEA1, TFAP2B, PCDHA10, MFHAS1, PLAGL2, VTCN1, NIPAL4, DRAM2, IL16, RAB35, SNX13, KCNK10, TWF1, FGF5, APC, CHST10, RC3H1, ATF2, UBE2K, TCF4, TBK1, HERC1, MTMR7, NPR3, OVOL1, SRGAP2, RHOBTB3, UBN1, SCN8A, PLPBP, SGCD, STRBP, WIF1, RICTOR, ENAH, NXPH1, ST6GALNAC3, PHF20L1, MEX3C, INSIG1, DIO2, ATP1B4, CPS1, PCDHA12, SGIP1, IRS1, MTF1, RND2, CREBZF, GRIN2A, ASH1L, ATP8B1, RAB9B, SERINC1, FGD4, PBX3, SP8, SNX4, ELMOD2, CPSF6, GPM6A, SEPSECS, LY75-CD302, FAM76A, FAM107B, ZNF343, PGM1, ADGRA2, TOB2, BEND3, EPHB6, ATXN7, TNFAIP3, TMEM135, ZNF440, ANKIB1, MAP1B, FOXJ2, DDX3X, BTBD7, VAV3, MBNL3, CSDE1, VAX1, OSM, PPM1E, TFEB, SNAPC1, KPNA1, ADAMTS3, GK5, KDM7A, PTGDR, TSPAN3, DYNLT3, OGT, IMPACT, MAPK9, EPHA3, GANAB, ZNF704, NEUROD4, GCNT2, AK2, PLEKHH2, AZIN1, TIMCC, PMP22, EXOC5, RPRD1B, LRTM2, B3GALT6, GRPR, FJX1, RPS6KA5, PLPPR4, PGAM1, PCDHA8, ITPR1, MLIP, MED13, SLC37A3, EPB41L1, UBTD2, ADAMTS2, MORF4L1, NSF, PAX3, HHEX, METAP2, AKAP13, ABCB10, ANGPT1, TMX1, PCDH17, SLC4A8, YOD1, E2F5, GPR180, NANOS1, CD9, GPR158, PXDN, FOXO1, GINS1, FBXL20, COL1A2, SLC25A36, LRIG1, R3HDM2, PDPN, MBTD1, COL4A4, SOS2, ELAC2, SERPINF2, ATMIN, C1GALT1, FKBP1B, NUDT4, PLEKHH1, VCAN, JMJD1C, ATXN3, SPRED1, PNOC, GATAD2B, RBMX2, UBE2N, FBXO30, VEGFC, SPOCK1, KCNS3, IGF2R, ARID2, TFAP2C, GRIA2, ZC3H6, RAP2C, AP3M1, PCDH20, YY1, SMARCA5, SEC62, TSPOAP1, NECTIN1, PGAP2, VWA8, ZNF547, SLU7, CSGALNACT1, ARHGAP5, SLC5A8, BBX, ZNF792, GRHL2, CCDC28A, RBIS, DBT, NASP, NUMBL, PAQR3, AGPAT4, PCDHA6, ESRRG, RNF19A, CHL1, CELSR3, KIF1B, SP5, KHDRBS1, PAN2, NOS1AP, RAB10, COL7A1, COL21A1, CDV3, TGFB2, PAN3, ACTMAP, GPR85, GLE1, MINDY3, FBXW2, FN1, IFT70A, CAMK2D, PRR11, PHOX2B, RNF38, TSNAX, CACUL1, NLGN2, KY, ZCCHC3, PUM2, NTNG1, PLCB4, PTPRJ, PTPN18, IER5, ELF2, RNF139, CHD1, GPX8, ZFAND5, CCDC117, MSN, PABPN1, PPP2R5A, SEMA3C, RGS7, CTNND1, CAPN6, POGLUT2, NRP1, RFXANK, ARHGAP12, CDK17, SPRYD7, GPHRA, TRIM2, PODXL, PRDM10, ZCCHC2, ADAMTS17, HGSNAT, LDHA, DLAT, PCDHA2, RGS2, PDE10A, PDIK1L, RAPGEF4, BPTF, PIP4K2B, UBA6, SGPP1, MFNG, HDAC9, BCL2, ITSN1, ZNF24, KRAS, NRIP1, DMC1, CCNY, CADM2, NEU1, ING5, LRRTM2, DVL3, AMMECR1, CLIP1, SLC38A1, MNX1, SIX4, SH3PXD2A, PATZ1, TEC, DAAM1, SLC1A2, TRAF3, MTSS1, CD5, ANGEL2, HMGCR, VPS4B, MINK1, ZMYND8, SMCHD1, XKR6, LACTB, OLFM1, GNG2, PHOSPHO2-KLHL23, RNF141, ODF2, IGSF5, ZNF776, BACH1, PROK2, DENND2B, PICALM, ATAD2B, RASSF8, PTPN12, MCF2L2, SPAST, FANCM, PRPF40A, MAP3K3, MRPL17, MEF2C, MORF4L2, BAZ1B, TFEC, FNIP1, KIAA1210, SEZ6L, SLC24A2, TTC39B, KPNA4, COL5A1, KDM4B, AFF3, ATP2C1, SERP1, ANKRD27, ANKRD13A, ELAPOR1, ERO1A, ARHGEF33, SENP7, FRAS1, LIN28A, MATN1, SPRY3, PCYT1B, BAP1, EZR, TRIM63, P3H2, POU2F1, SH3TC2, GABRA3, USP37, ZBTB7C, ARCN1, SF3B6, SMPD3, PRKAR1A, VASH1, ZNF419, EPHA8, CUL4A, NAPB, LRRC15, CALN1, ZNF302, MIPOL1, UBR5, BTBD1, WASF1, AMOT, PAK1, COL15A1, TMEM109, MBNL1, FRMD4B, GAN, GMFB, LYRM2, ACKR3, SLC2A4RG, BTG3, RNF180, SLC44A1, RALGAPA2, PAFAH1B1, KAT2B, PARD6B, AIMP1, ANO6, EMP1, BLMH, RBM7, ATP1B1, CCND2, FNDC5, EPHB2, KBTBD2, ATG7, FBXO45, PKHD1L1, AVIL, DENND6A, ZBTB46, SUN1, FZD7, DPY19L3, SMAD2, GNAI2, TRPC1, SNX1, DENND5B, SHC1, TMPRSS13, ZSCAN25, SSBP2, PDE8B, MIA3, MAP1LC3B, PRRC2C, MED12L, DAAM2, MBNL2, HIPK2, VPS26A, NOVA1, CDCA7L, TET2, DGKH, RBFOX2, SFXN2, TTC23, NTF3, MAPRE2, NDFIP1, AFDN, TOR2A, ATP2B4, PPP3R1, SIRAL2, NOX4, TMEM183A, STK4, CHD5, AMER1, KCNMA1, PI4K2B, ANTXR2, BEX2, ZC3H7B, ASRGL1, ADARB2, SERBP1, PCGF5, LOX, UNC13C, KCNN3, ARHGAP6, UTP25, INA, TMEM64, CXCL14, RECK, PEA15, ANP32E, PCDHA5, SHROOM2, CEP170B, RALGPS2, GPHN, VSIG10, LRRTM3, BCAT1, PPP1R16B, SLC24A4, SF3B1, TEAD1, KDM2A, NUDCD1, CNTN4, OTULIN, CTNND2, ONECUT2, AP1S3, TET3, NAP1L5, RGMB, CHSY1, ADCY6, TRERF1, IRF4, PAPOLG, NDRG3, RAP1GDS1, TRIP12, ANKS1B, ILDR2, CCNL1, MTMR6, SSTR3, KCNA4, CAMK2N1, CCDC43, SDHD, AFAP1, SOX4, ZFX, NPAS3, RUBCN, MYRIP, KCNJ2, COL5A3, ZSWIM6, DRD1, EGR3, XPO5, CCDC142, VAT1, KLF12, NUFIP2, CCNG1, PRKAA2, SEC24A, SELENOI, PPP1R9A, NSG1, EDEM3, P2RY13, SNRPD1, RPS6KC1, OLIG3, METAP1, SH3BGRL3, ANKRD10, CCNJ, SNAI1, SYT11, NIPSNAP2, DNAJC21, KPNA3, DPF1, KDM5A, ETV6, PPP2R3A, JRKL, SEC63, SOX6, SRSF10, SMTNL2, MAP2K7, TIMM8B, KCNJ3, CRB2, GLCCI1, CCNL2, ZDHHC17, DIS3L2, CAST, SLC4A4, FAM167A, SMOC1, STAG2, HORMAD1, DMWD, RPS6KL1, MRPL22, EML6, SRRM1, ZNF281, BTG2, KLHL23, HMGN3, SLC12A6, ANK2, GDI2, ARHGAP20, SACS, AP1G1, TRIM9, MYNN, EIF5B, ERCC6, NEK9, SEC24C, CSRNP2, C2CD2, APBB1, GRM1, ABRAXAS2, CDK6, TMEM164, SMC2, POU2F2, SUV39H1, GRIN2B, CELF2, HEMGN, CRISPLD1, FAM135B, STK24, DLL1, TMEM236, GLI2, CACNA2D2, OTX2, HAS3, PTPRM, GCSAM, SH2D1A, PCDHAC2, BRPF3, ENPEP, APBB2, FREM1, ZNF706, MAPK8, SHOX2, SLC35A1, DOCK1, POLI, NCOA7, CPLANE1, ZMAT3, ACVR2B, SMARCD1, KLHL28, ADCYAP1, RAB40B, PIK3CD, ZC3HAV1, HCAR2, MAFG, ACSL1, ERLIN1, STARD13, LCP1, THSD4, THEMIS2, VAT1L, DLG3, NAV3, DNAJC24, APPBP2, ZBTB43, COL5A2, AP1AR, RORA, CHMP4A, DOK6, GGA2, RAB8B, SNTB1, FRS2, GATD3, FBXO10, NRBF2, ETF1, PPP2R5E, SPTBN1, TGOLN2, TGFA, MIER3, AP1B1, BICRAL, RIMS2, SMAD4, GRIA1, THAP2, SH3BP5, SLC25A1, REST, NCOA3, TSHZ2, ANKRD13C, ZNF236, TCF12, FRMPD4, BRIP1, JPH3, PPFIA1, RHOT1, TRPC4AP, ZMYM2, C5orf22, COL4A1, PCDHA11, LYSMD3, SMCR8, OPCML, AKAP11, KLF13, SAT1, DCAF12L1, EVA1A, RNF138, EP300, LAPTM4A, PPP4R3A, CD2AP, PLOD1, N4BP2L1, CNOT2, ATP2B1, SLC22A5, FNDC3A, PHF13, BIN2, BMI1, ZMYM3, TSHZ3, NEUROG2, TAF5, SASS6, MEST, RCC2, THRB, NSD1, UBE2R2, DNMT3B, STK17B, NUDT15, INO80, TGFBR1, STK38L, ZIC4, USP2, KPNB1, U2SURP, ZNF385B, FFAR3, DPY19L1, GRIA3, NEXMIF, ESYT3, CRTAP, SYVN1, NAB1, HMGCS1, ZNF654, DIXDC1, RNF39, NADK2, KLHL7, ZNF396, GPC3, ZMYM4, DTD2, NOTCH2, TMEM169, LRCH2, SLC35F5, PHC3, TOX3, LDB2, TMEM120B, FGF23, SPRY2, MYCT1, FGF9, ADGRB3, ISG20L2, PI15, PALM2AKAP2, TMEM168, NCOR2, ARSB, ZNF844, VPS37C, ELOVL6, ZNF25, XKR9, NR4A3, NAA30, CD302, PPM1A, LRATD1, MTF2, LYSMD1, NXPE3, RBM20, SLC2A13, MCL1, C9orf72, ARIH1, TPRG1, KDSR, MBP, SOX5, SERTAD2, FEM1C, MARK1, SNX24, THSD7B, SP3, PPP1R11, NUP50, SLC35C1, DLGAP2, SREK1IP1, ASPHD2, RND3, PTGS1, CPT1A, CDK13, RHOQ, ZFHX3, FLRT3, CRLS1, DNAJB1, ARID5B, OSGIN2, TUBB2A, NAV2, SLC6A1, ZZZ3, TCAF1, PCDHA3, CBLL1, MLF1, SHPRH, ARID3B, MLLT3, TMEM87B, KBTBD8, AK3, ANKRD33B, ARMC8, ACADL, HMCN1, SLC39A9, RAD23B, DNM3, GPHRB, ANAPC16, ELOVL7, ZNF629, TFDP2, ARNT, RHEB, UCK2, TM9SF3, TSGA10, ABTB3, GAB1, ARHGAP26, FMNL2, LIMD2, CBFA2T3, ANK3, HNRNPUL1, ZDHHC20, SAR1B, PCNX1, KL, LSM5, PHF14, LDAH, ANKRD12, HMGA2, ZBTB38, RALGPS1, CDH13, SESTD1, AGO2, SLF2, CREB1, CR2, TBX18, OR51E2, NOTCH1, TRHDE, LARP4B, PPM1D, DGKG, FBXW4, SLC6A14, DPYSL3, PRKD1, C17orf75, RCAN1, CABLES1, GRPEL2, PLOD2, ARX, ZSCAN29, BAHCC1, B3GNT5, INPP5A, NFIA, ZHX1, TNS2, SOX11, COL3A1, PARVA, BIN1, GRB10, DAZAP1, COMMD3-BMI1, MYH9, ZNF460, ATP11A, ATRNL1, LYPD6, STX16, SCYL3, PSD3, SCML2, NBEA, CASP2, ZNF608, MON2, GPM6B, M6PR, ST6GAL2, ZIC5, ITGA9, NAIF1, COMMD2, LRP8, MGAT4A, CCDC6, NCK2, PEX5L, TOMM70, PELI1, EIF4E3, LSAMP, HSPH1, CSRNP3, CHMP1B, PDE4B, HMGB3, H3-3B, ATRX, RIMS1, ZFHX4, ERC2, DLG5, ASB1, CACNA1C, TRMT1L, CPEB4, DDR1, LAMA4, MMAB, LMX1A, CDCA8, FHIP1B, TRIB2, PTPRT, KHDRBS3, NR1D1, PMEPA1, EPAS1, HIVEP2, SCAI, BCL11A, ITCH, FAM120A, DNM2, ZDHHC21, DAGLA, RELL1, IKZF2, SEC24D, ATP7A, SPCS2, SLF1, ZNF697, CLMN, PARP14, PIP4P2, ROBO1, PPARGC1B, FLOT2, COL11A1, SLC4A7, AP1S2, SLC1A1, OSBPL9, FBXO3, SMC4, HIF3A, ZNF282, FUT9, CELF3, ZNF507, IER3IP1, CD109, GALNT4, GLIS3, LMTK2, SLC4A10, TBL1X, CREB3L2, CA2, MLEC, PGR, NIN, ELN, ADK, GAPVD1, A1CF, KDM4A, MAPKAPK2, SLC23A2, ACTRT3, PPP1R13B, C1orf52, PAK4, NRN1, ADGRL2, ARID4B, ABCE1, SEPHS1, PCGF6, SLC16A14, SOCS3, TP53INP1, ELAVL2, LTBP1, PAIP2, B3GALT2, FAM193A, BCL11B, GPATCH4, IKZF4, RIC1, SLC39A1, BOC, SYPL1, CLTC, AMOTL1, KIAA1671, MAB21L1, VPS37B, NALF2, COL2A1, C19orf38, PURG, COL19A1, ABCA1, GRAMD4, ZNF793, OSBPL8, CBX3, RIMKLA, BAK1, EAF1, FZD3, TCF7L2, CSNK2A1, CACNA1E, BMPR1A, HNRNPA2B1, ADCY2, ETS1, DUSP19, PID1, TRAPPC6B, RAB30, CACNB3, CCDC32, KIAA1549, SS18L1, DNAJC6, PCDH7, RAVER2, XRN1, PPAT, ZC3H12C, HYCC2, HCN3, GJA5, ANKRD44, ZFP2, USP30, ZZEF1, GLYCTK, SEMA6A, TUBGCP4, TACC2, ARL17A, EPS8, EPO, SLC9A1, SH3KBP1, STX17, HELZ, NKRF, RBM27, ARHGAP21, BMP3, GCNT1, SLFN11, RBM47, SPPL2B, EDEM1, DCDC1, NCALD, DYRK4, BMPR2, HOOK3, RNF144A, AFF4, OCIAD1, DIAPH3, HSPA12A, CDKN1B, COL4A2, CCDC85C, SGK1, WIPI2, XYLT2, SAMD4A, MACF1, YIPF4, FAM117B, DYRK1A, ESYT2, ENPP1, MECOM, CPSF2, STARD7, ABHD2, E2F2, TAOK1, MEF2D, ISM1, FMNL3, EEF1E1, TSKU, MFN1, ABAT, LRRFIP1, TMEM255A, LEF1, UST, TNPO1, TMOD3, DEPTOR, CABP5, COL4A3, PACS1, TAOK3, PPP2R5C, SATB1, CAV1, ZCCHC24, SPRTN, CSF1R, AK4, UBN2, NSUN7, NR4A2, CDH4, NR3C1, VAMP4, ST7, DEPDC1B, VAPB, SIX1, ZBTB41, TSPAN7, RBPMS, PLXNA2, RAPGEF6, BCL9, HBP1, PTPN9, CCSAP, MAP3K2, RCHY1, TDG, SV2B, LRRCC1, TMEM170B, CELSR1, SUV39H2, SOCS7, ACSL4, NTN4, HYCC1, CREB3L1, ETS2, ANKRD42, DNAAF9, MYRF, HOXA10, ANKRD50, GET4, ZBTB42, CALU, PTGER3, SPATA6, JCAD, HSPA1B, DPYSL4, MAP3K11, ADGRF5, CORO1C, NEK7, BACH2, TMX4, SETD7, CREBRF, SEC61A2, FBN1, HADHB, CACNG2, RAB1A, PHACTR4, CCNI, RSU1, NAA40, XPO4, ARVCF, FYTTD1, GNS, ZNF512B, PPIC, SAMD5, MGAT3, AP1S1, UBE2V2, IFRD2, ADO, TTC7A, GRM5, ARL4A, ZNF423, SNRK, GATA2, SPIN1, TAF11, TTYH1, TRPM7, SHANK2, DPP8, CPSF7, MAP2K3, ATXN1, TSPAN6, NBR1, SLC16A6, ASPH, SOS1, TENM1, TNFSF15, MET, PCDHA1, PDE3B, KLF2, CCNYL1, ECE1, SSX2IP, ZBTB18, MTHFD2L, GPR26, FAM241A, UNC5C, PRICKLE2, NF1, CLINT1, NECAB3, C2orf68, PKNOX1, RASSF2, TCF20, LRP1, GAD1, DDX5, ELAVL3, UHRF2, RAB18, FZD5, PTP4A1, USP34, USF3, SLC46A3, PKP4, C1QTNF7, CYRIB, ICOS, FAM177A1, DEPDC1, DDX17, BCL7A, GBP5, CAPRIN1, ASAP2, BCL2L2-PABPN1, GUCY1B1, SLIT2, ATOSA, SLC31A1, COPS7B, SLC12A5, GRM7, ABHD17B, KCTD5, DSC3, MYCN, RAB21, REPS2, LRRC3, STRN, VTI1A, CYBRD1, ZNF770, PFDN4, PLAG1, PRKCE, JARID2, ADM, IGF1, REEP1, GRIP1, LRRC7, RAB2A, WDR44, TOB1, LRP6, EPB41L3, ATF7, MAGI3, DCLK1, CD96, PTCHD1, SEMA4D, FAM13A, SLC8A3, UBASH3B, HOXC8, RSBN1L, EBF1, SLITRK6, STRN3, DNAJC13, RBBP4, PPP6R3, NRARP, EN2, EBF3, PCDHA4, BDNF, ARHGAP35, NT5DC1, SORCS3, ABHD8, CHFR, ADAMTS19, TENM4, UBE2H, NRIP3, CPNE3, DUS1L, EFEMP2, ATP10D, GRK3, ST18, TMEM181, RNF6, COPS2, UBAP1, PDK1, RPS6KA6, SAR1A, CBX5, CLDN1, RASSF3, PIK3C2A, NREP, STN1, HIF1AN, MRTFB, TVP23B, GLIPR1, MYO5A, KMT5B, TGFBR2, SPRY1, CDH2, PPARA, DCUN1D3, MYO10, GXYLT1, SH3PXD2B, ID4, TMEM198, NR5A2, APPL2, BCL2L11, PIK3R1, RRAS, FGFR3, GSK3B, TBC1D30, FBN2, SSR3, PDGFRA, OSBP, MAP2K1, SAMD4B, SLC38A9, FAXC, ATAD1, ZNF740, FRMD4A, CD1D, TMBIM6, FOXQ1, PCDHA13, ZFP91, PPP3CA, DMTF1, GPD2, GPI, CERS3, PABIR2, ZNF609, EOMES, SEMA4G, YPEL2, GABRP, SYT1, OAZ1, RALGAPA1, ABCA2, WDR33, RIMBP2, SCARB1, RS1, HDAC4, ST8SIA3, TLK1, HSPA2, BRWD3, YARS1, CD164, FZD4, NR2C2, KIF3B, RUFY3, ELL2, NCOA6, ZFP36L1, AKAP1, NIPBL, FGD6, C11orf58, AAK1, PPP1R2, ST6GALNAC6, SP2, FAM168B, ASIC2, BCAM, CUL2, HMGB1, WDR47, FOSL1, LPP, GALNT15, GTPBP2, PCDHA9, ZNF554, ZNF563, UBE2J1, KLHL6, PKN2, DIPK2A, PRKAB2, CIT, RAB27A, AKAP12, MCTS1, ISL2, ST3GAL2, CSNK1D, ATG16L1, SPOPL, VSIR, FERMT2, FOXK2, CDH6, PRELID3B, RAB14, COL4A5, GATA3, RSPO4, DCX, PPP2R2C, SDK1, ERG, PRR14L, SLC38A4, AKAIN1, PIM1, C1orf21, FOXO3, PCTP, YAF2, HNF4G, HOXD10, GCC1, SBNO1, FOXJ3, VEGFA, ERBB4, SLC16A7, SLC43A1, CLIC4, GNG12, MYT1, CNN3, FAM81A, TBC1D14, SHISAL1, SIRT6, DENND2C, GUCY1A1, KMT5C, AHCYL2, EML4, CPEB2, IPO5, PTPN21, RAB22A, BICD2, IREB2, RSBN1, TBL1XR1, TAF4, DLX6, ENC1, PJA2, SGCB, FOXC1, HDLBP, ZNF521, MAN1A2, TMEM95, TTC19, LRRC4, ESRP1, ARF6, SLIT3, RNF170, RBFOX1, SIN3B, SLC36A1, MYT1L, PCDHA7, LYST, SIRT1, C7, CNR1, EPHA5, SORT1, CCNT2, ZHX2, RB1CC1, YES1, KLHL8, DLG2, MTOR, BMF, PHF12, TSC22D2, SCN2A, ID1, HIF1A, FBXW11, AGGF1, STK17A, IFI30, JMY, RLIM, REV1, FBXO11, ZNF814, IRF6, JMJD6, ZDHHC5, CGNL1, USP46, AKAP6, SULT4A1, PRTG, RHPN2, COL6A6, GAL3ST4, TAF9B, NDFIP2, TRIM71, MMGT1, HBEGF, SATB2, LFNG, PALS1, TET1, ZNF624, PIK3C3, TNFSF4, CAPS, TMEM98, CRLF3, SLC25A27, SLC24A3, MEIS1, MAP7D3, PPM1K, VAMP2, PTEN, PTCH1, FARP1, ZNF652, AMOTL2, PRNP, PLPPR5, TPPP, QKI, GOLT1B, CHN2, PTX3, SDK2, KLHL29, SPIN4, LAMC1, H3-5, KSR1, CTDSPL2, SLC7A1, USP47, CSPG5, FNBP1L, PDGFC, RAB6B, MAP3K13, ADAMTS9, SLC16A9, RGS17, TENT5C, TUT4

Column: NIHMS498343-supplement-1.xls-Supp_Table_4-Unnamed_2
Caption: cortex (VFC; BA 44,45), hippocampus (HIP), or cerebellum (CER) were retained (82 total samples, **Supplementary Table 11**)
Genes (675): TTN, ERBB4, CHURC1-FNTB, NUDT4, HNRNPU, MBD2, GNB2, TLX1, LRRC1, B4GALT6, PPARGC1B, N4BP1, ELL2, STRN, AMOT, SRGAP1, DCUN1D4, SUCO, SH3KBP1, EZR, TARDBP, GNAI3, ADK, USP6NL, PCLO, ALG2, TNFSF15, FGD4, CAST, PABPC1L2A, SPRED1, LARP4B, EHF, GSE1, HPSE2, TOMM20, ARRDC3, EEPD1, MBNL3, PKIA, TACC1, CTCF, NT5C2, ZFYVE9, SMU1, JMJD1C, MRAP2, CCSAP, FBN1, NFIA, FNBP1L, FUT8, LRP12, SASS6, B4GALT5, MBNL1, NAA30, UBL3, VAMP7, CBX6, RSBN1L, C21orf91, FGF1, WDR26, OLIG3, GRB2, TCF12, SCN1B, PAK5, RORA, RSU1, SLC35F5, CASP8AP2, SVEP1, SH3BP5L, ATG14, GCNT2, PLCXD3, PDK3, CDC25A, MAGED1, BMAL1, SLC25A53, ADCY1, PLEKHF2, STMN2, TAOK1, ATP2A2, C5orf24, CCDC126, FOXP1, INO80D, CSRNP1, ATXN3, MTMR6, BCL11B, GRAMD1A, WASL, PWWP2A, TMEM50B, HEATR5A, SMG1, HP1BP3, CYRIB, DPH6, DNAL1, TLCD5, BLOC1S2, HEG1, DDX3X, ZMYM2, APC, LRRC8B, NLN, IMPACT, APBB2, DYNLT1, CASK, GLI3, SLC39A10, HGS, WDR17, IL6, GCLC, C9orf72, MIER1, NLGN3, MID1, PGAP1, RBSN, ZNF24, MGAT4A, BAZ1A, ITGAV, C1orf21, THAP9, EGFLAM, WRNIP1, ANKRD12, PLAG1, NAV3, ST3GAL6, BAZ2B, PELI2, VAV3, SLTM, RCN2, ZNF275, TMEM237, PCGF3, HHIP, SLC37A3, RALGAPB, CSNK1D, GPM6B, STRN3, PARP1, ATG12, ERC1, USP47, ALG9, SF3B3, PTGR3, KLHL27, CFL2, CGGBP1, BICD2, SPEF2, SDHB, RLF, KY, FZD1, LCOR, WDR82, RAP2B, SOX1, UTP15, ZZZ3, TFRC, ZBTB41, GLYR1, DIO2, PGRMC1, BHLHE41, HNRNPA2B1, ATL2, TEX15, SGK1, SERBP1, ARPP19, ARL15, RGL2, SLC24A4, NEBL, RAB22A, MEF2C, TMEM87A, SLC34A1, SPCS3, UBR5, AKAP9, PTPRG, ZCCHC3, ANK1, SLC2A13, FLRT2, MEMO1, EFNB3, KIF5B, DNAJA2, RBBP5, INPP5E, HYCC2, ILDR2, RAPGEF2, MYLK, ST8SIA3, TEAD1, TYRO3, DPF3, SCAF4, TPD52, EIF4E3, SPRY1, ZNF516, ZBTB39, RBM12B, NUP50, PKD2, ARRB1, AFF1, NEXMIF, STEAP2, USP13, FBXO21, FNTB, PCSK2, TOMM20L, MAP4K3, ARF6, TCEANC2, TENM2, FMR1, RAB29, PPP1CC, MIA3, PKNOX2, PAIP2, LPP, DNAJB6, NR2F2, FKBP4, SRI, PGM1, PRICKLE2, SGCD, ARID4B, RUNDC3B, PHKA2, G3BP2, STC1, FCHO2, SMNDC1, RYBP, AMER1, EML4, CDH13, SREBF1, SNTN, PPP4R3B, COL19A1, MORF4L2, SIN3A, CXCL6, UBE2QL1, CDYL, EFNB1, TAB2, CYTH1, TLL1, N4BP2, FLVCR1, ZNF436, TMEM184B, ANKRD11, BCAP29, MRFAP1, JPH3, GRIA2, SBNO1, TBL1X, HMGCR, SIK1, KPNA3, FABP2, FAM114A1, MEIOC, TEX14, FNDC3A, RTKN2, SERPINB8, CCP110, CTLA4, RASGRF1, SPIRE1, POFUT2, ARK2N, GABPA, KRAS, MTMR9, MFAP3, SYNJ2BP, ZNF621, CSNK2A2, SRSF3, ZDBF2, UBE2D2, KCNQ3, TXLNA, GRHL2, ASB7, KCTD18, RCHY1, TWF1, HOXD3, PHRF1, MAGI1, IKZF4, NFS1, EDC4, RB1, ADAMTS1, ZNF217, NUP58, HECTD1, TIPARP, JAK2, B3GNT5, KDM4C, DLGAP1, RANBP9, C1orf174, TGFBR1, PNRC1, SUSD3, PDIA6, KAT2B, KDELR2, GLCCI1, POGLUT3, MRTFB, CCNT2, FXR1, OTUD6B, FAABTP, ZNF286A, RPS27L, SRSF1, LGI1, TNKS2, TSEN34, XPO1, LSAMP, KPNA4, SGMS2, ZEB2, ALG13, PUM1, SNX10, PPP1R10, CPD, MBOAT4, PAQR9, KMT2C, SYPL1, ZFAND5, ZBTB18, MAPKAP1, PRKACA, PTPN14, ASH1L, RICTOR, FSTL4, DLG2, STX12, PRPF38A, KPNA1, WDR37, ROBO2, ITGB8, HOOK3, ILRUN, OTUD3, TRERF1, KDM3B, FBXO45, PEG3, TMEM59, HDAC2, CCT3, CHIC1, AAK1, APLP2, ADCY2, ZNF473, UBE2G1, OAZ2, TEK, PABPC4L, ACVR2B, PDZK1, RMI2, FRS2, EIF2S1, ATXN1, FMNL2, MTPN, QKI, GPM6A, NUDT21, DNAAF9, TDP2, SP3, MYH10, AFF3, LARP4, C9orf40, SPAG9, EPAS1, KCNIP4, ZFP1, KIAA0408, TXLNG, SMARCAD1, MED1, TTC39C, RBFOX2, SREK1IP1, CDH1, MAT2B, BMP8A, NPY1R, KHDRBS3, RAB2A, GMFB, TAF4, GMEB2, XPO4, BCL11A, C4orf46, PERP, RHOBTB3, IGF1, CNOT6L, VAMP3, SLC6A8, RPS6KB1, VASP, ZBTB33, SV2B, TFG, CMTR1, RAB11A, RIMKLB, PAPOLG, TNKS, MAPK10, CCT2, HIPK1, HSPA4L, SHTN1, RAC1, FBXO30, KLHL15, MPLKIP, FOS, CDH6, CAMK1, SNX18, PLPPR5, OCLN, EPC2, TTC14, ACSL4, CPEB4, ZBTB44, MOBP, ZCCHC14, DESI2, EIF5B, RAB1A, CDK17, ATXN7, CCDC6, ACVR1C, GABRA4, PRKD3, AGGF1, SLC23A2, PPP2CA, AIFM2, NRF1, GCA, GALK2, SYNRG, GAB1, PPP1R8, IDE, IL22, CCNY, BDP1, RAB3B, LYST, RNF138, BBOF1, SERAC1, DHX35, SOCS7, ZFYVE28, DAB2, RNASEL, F2RL1, UBE2D1, U2SURP, UTRN, RCC1, KHDRBS1, FAM76A, TRAPPC8, VGF, TGFBR3, MYNN, RCAN2, DDX6, JAG1, RBMS1, SNTB2, SLC49A4, PRKAA2, ACKR3, BHLHE22, PDE10A, IKZF2, ATF7IP, ZNF148, KDM1B, PABPC1L2B, DPP10, MAP2, GJB7, CDH17, GEMIN8, TMTC3, NEUROD4, DIDO1, TLCD4, RAB27B, ATP2B2, WWC2, GOLGA3, CDK5R1, DCAF12, MAP3K1, VGLL3, HNRNPF, IL1R1, TANC1, PATZ1, BIVM, BAG5, RBM12, REST, ARL6IP1, NOVA1, NUDT11, CLINT1, RAB6B, MBD1, SAMD12, SIKE1, SMC6, TMEM200B, PRLR, TMEM248, JMY, MIER3, PRIMA1, CXADR, MOSMO, COL11A1, FOXF1, DIPK1A, ZC3H12C, AZIN1, RIMKLA, NF1, CREBRF, ATP2B4, KCTD5, CRK, ARHGAP39, UTS2B, FOXR2, DUSP7, FOXO4, H3-3A, SATB2, TSNAX, RBBP9, CYFIP2, BOD1, SERP1, VPS53, PRRC2B, YTHDF3, EXOC5, SP8, OXSR1, BMPR2, VCF1, ADD3, PTBP1, CELF2, YWHAQ, INPP5A, GPR158, ZCCHC2, LMOD1, FGF13, CYYR1, HMGN4, ARHGAP29, SLC1A3, KCTD12, KPNA6, EIF4E, ATXN7L3B, UVRAG, RPE, ENY2, MON2, ZNF280C, ERICH3, CDK12, KLF5, LDB3, TSHZ2, ARPP21, TSLIG3A, RPRD1B, CXCL5, HRH3, LHFPL2, HSPA5, WAPL, ZNF512, ZBTB43, SLC25A12, DDX4, SIRAL1, UPF1, TM9SF3, RER1, OGFOD1, CPB2, ANKRD49, LEPROTL1, SCAF11, MAP4, TGFA, ZMAT1, ZFHX3, FRMD4B, RPP14, AHCYL2

Column: NIHMS498343-supplement-1.xls-Supp_Table_4-Unnamed_4
Caption: cortex (VFC; BA 44,45), hippocampus (HIP), or cerebellum (CER) were retained (82 total samples, **Supplementary Table 11**)
Genes (730): HCFC2, CPEB1, SMOC1, DAZAP1, FAM8A1, TENT4B, SYNJ1, DCAF10, SLAIN1, KITLG, PTPN14, RAB3D, AAK1, NR2C2, WAC, MRFAP1, BMI1, FUS, TMT1A, CCDC88A, IRF6, ATP6V1A, MED12L, VPS13D, CHD9, ST18, FAM199X, SNX27, USP28, CAV2, SOS2, TANC1, PAN3, HLTF, UBAP2L, KLHL36, TBC1D8, MAPK1IP1L, CDK6, MEX3D, ARK2N, ARRDC3, WWC2, CHST11, PRKD3, CEP63, TSHZ1, DTNA, OTX2, TFCP2L1, HPRT1, BCL2L11, SLC25A44, CCR7, CEP55, TOR1AIP2, NOL4L, ENAH, CUL5, SNX5, FRMD6, MTDH, ARHGAP12, FUT9, FZD6, NPTX1, MMGT1, HABP4, CLTC, SMARCD2, MECP2, NLN, TRIM2, KDM2A, RBM25, ITGB8, C4orf33, GNS, PRICKLE2, RNF150, MSI2, DSC2, SAMTOR, DEPDC1, SYT6, GJA1, AKAP1, CCDC6, GNE, TSC1, TMEM132B, NIPA1, LRP12, LONRF1, NEUROD1, PAIP2B, BHLHE41, PHF12, PCDH15, EIF2B1, PXYLP1, AGPS, MAT2B, KLHL3, EOGT, BMPR2, ST6GAL2, MOSPD1, PPARG, PHF14, PCGF5, SESTD1, UCP3, NPTN, MINDY2, ST8SIA3, DCUN1D4, MEOX2, ELAPOR1, CEP170, ABHD13, TNRC6B, SBF2, NPEPL1, ITGA11, INSIG1, ARHGAP1, DUSP16, ROCK1, WDR20, C1GALT1, CLIP1, DLG2, CNKSR2, C2orf68, AGFG1, ARX, SYNCRIP, FBN1, CYRIB, KCNS3, FAM168B, LCOR, GPATCH8, WTAP, PHC1, POLE3, CTSV, ACVR1, JAKMIP1, XPO1, SULF1, SKIDA1, ERLIN1, MTMR10, MYBL1, STAG2, ELL2, ADARB2, MTSS1, HIVEP2, MAPK1, TMEM63B, PIP4P2, RTCA, MBNL1, SKP1, GTF2H1, IGSF3, HS3ST5, CACNG2, USP13, EIF4B, ATRX, MIGA1, NCOA1, PCDHA12, FBXO33, SNAP25, PRNP, EGLN3, GMFB, TGFBR2, ZDHHC23, MID1IP1, ANKRD52, PCDHA13, IL6ST, SLC24A2, ELK3, ARF1, NR3C2, ADGRB3, HOXA3, CNTN4, BLCAP, TGOLN2, RELCH, UBE2D1, TNFRSF1B, FANCF, CCT6A, SLC7A5, PPP1R10, DPYSL2, ZC3H12C, ARL6IP1, PCDHA2, BRWD1, ZDHHC17, ST3GAL1, TAF4B, PIKFYVE, SLC44A1, DNAJC16, CENPO, SLC5A3, PDK1, COPS2, ZDHHC7, ZCCHC14, MMD, JARID2, LMAN1, GPR107, RASSF8, PPARGC1B, DNMT1, IPO5, PSAP, SMOC2, MAP3K9, PTEN, CDH20, SAR1B, CDK5R1, SLCO1A2, CDS1, DHDDS, NOG, PCDHA1, EPS15, SDK1, MTMR1, NUP133, MN1, SMIM12, WNK1, CCNY, DCC, TMEM106B, FSTL5, DOCK3, IDE, PRTG, LIMCH1, DBN1, NAA15, SMU1, TMEM108, ROBO2, PCDHA6, MEMO1, RAI2, ABCD3, NRBF2, ZFP91, BIRC6, CHMP4B, PRR15, GLRX5, TNKS, FIBIN, CRKL, TOM1L2, HSF5, RUSF1, PLEKHA5, PRKAG2, ACSL4, LMLN, TIMM8B, ZNF652, MXD1, TBL1XR1, SPEN, UNC13A, RBM24, YTHDC2, MMP13, CTSA, MYT1, S1PR1, YIPF6, CNOT6, E2F7, PLPPR1, ZEB2, FOXF2, MKLN1, PDIA3, TENT5B, ERRFI1, IPO7, ONECUT2, SMG7, KDSR, PLXNC1, ATP1A2, DENND1A, PNPLA6, HBS1L, GADD45A, ANKIB1, NAP1L5, KIAA1191, USP44, ASXL2, NABP1, IGF1, MET, TRAK2, PCDHA5, ITSN2, ATXN1, CHIC1, AGO4, CASD1, USP33, ABCA1, UBN2, MYEF2, CEP120, MYO1D, OTUD4, PPARGC1A, HOMER1, SNX2, STUM, SLC16A6, OSBPL11, BANP, CCDC71, RASA1, DENND4C, IGF1R, PHTF2, SMAP1, PDE10A, UBXN2B, ELF5, PCDHA11, DMXL1, TFDP2, BMPR1A, POU3F2, N4BP1, CDH2, OTUD3, SREK1, MDM4, PCDHA7, UBE3B, NFAT5, CSRNP3, GDA, ESR1, FAM117B, TACC1, NDEL1, TMED7, DYNLL2, NPAS2, RBM17, CD69, TPD52L2, TSPOAP1, KDM7A, MDFIC, PHF20, PCDHAC1, RAB34, VSIG10, LEPROTL1, TGFA, DCP2, CTTNBP2NL, SGCB, AP3M1, IRAK3, LRP2, NAP1L1, ZBTB40, VPS37A, ALKBH5, SERINC3, MB21D2, KIAA0232, SUSD6, KIF26A, MAFG, LRRFIP1, GAPVD1, PRUNE2, CAND1, SEMA3A, MLLT3, CLCN6, ADCY1, CCKBR, ZBTB18, WNT1, EIF4E3, MTMR9, IER3IP1, AGO1, INO80D, ATP6AP2, EREG, ATG14, DLX1, CHRNB2, FBXO28, ULK2, ARHGAP21, PLAA, INHBB, GSPT1, QKI, ITPRIPL2, GABPB1, APPL1, SECISBP2L, BRWD3, RAC1, TRIM3, ZDHHC3, TPM3, AK4, GOLGA1, B4GALT5, ARAP2, TRAPPC8, KLHL20, SEC63, PGM2L1, MED21, STIM2, KLHL5, NHLH2, USP32, PCDHA4, WDR47, SPART, ARPP19, SZRD1, BCAT1, BCLAF3, LRRK2, LMTK2, SLC2A4RG, ZBTB4, UHMK1, PBX1, CDK19, SLC28A3, CDC14A, EIF5A2, VCF1, B4GALT6, KLF13, UBE4B, RSBN1L, SH3D19, MAGI1, MITF, PBX3, NRK, ERBB3, CYLD, ABCB7, SIK1, SLC13A2, PMEPA1, SNTB1, RFX7, CTPS1, TCF4, BTBD3, CCDC126, XPO4, ZNF217, CABP7, SRSF2, RAD21, ATG2B, QSOX2, WDFY4, WNT2B, PHF1, ANKRD13A, ARL8B, ATP11A, SBNO1, SCAF11, CBFB, PWWP3B, CBLN1, MAFB, DDX6, RNF145, CAPRIN1, FAM184A, FMR1, LRP6, COL4A1, MMP15, AKT3, RAB9B, CMPK1, WNT10B, CYTH1, CDK13, SERPINE1, AHDC1, LIX1, LMO3, ERBIN, SYBU, MACIR, DNER, DYNC1LI2, SERBP1, DICER1, MAP1LC3B, DNAJB12, DESI2, FBXO9, ATP8A1, PHF3, USP48, SH2B3, ZNF609, BOD1L1, FXR1, ZFYVE26, DIP2C, TMEM50B, RIT1, INO80, SRSF11, ROBO1, MMP16, SLC2A1, ATP6V1B2, NRP1, TMEM47, IGF2BP3, MAP3K4, MNT, MBD2, TRIAP1, HOXA10, PIK3C2A, JADE1, SLC25A36, CAPRIN2, SLC6A6, OLIG3, NPTX2, GOLT1B, CUX1, EPB41L5, PEX5L, NR2E3, TOGARAM1, PPP1R15B, LDLRAD4, ATG16L1, CEBPE, RNF38, LBR, LRIG1, DIPK2A, PHAX, GAREM1, VPS39, SYT4, FAM234A, MAP3K20, PCDH19, MTMR6, LCORL, ZFPM2, GAP43, IRF1, SPOPL, HYCC2, FOSL1, SNAP91, SOX4, KIAA1549, MTF1, LNPK, PAK5, NPNT, NCKAP5, SSR1, TWF1, HELZ, NCAPD3, ITPR1, EPC2, MTCL1, RAB3GAP2, LIPA, SNIP1, PCDHAC2, PITPNM2, SLMAP, KMT2C, RGS9BP, JMY, JPH3, NSD3, ENPP5, WDFY3, PHACTR2, HOXC8, PHAF1, GPCPD1, RMND5A, PCDHA3, TRIM37, PSD, VLDLR, VIM, LRP8, TARDBP, SNX16, FAM43A, FOXM1, YWHAB, KBTBD8, CCDC152, RAP1A, ASPH, CNOT7, MGAT4A, PSMF1, RALBP1, ZNF784, IKZF4, CMTM4, CREB5, BMP6, FEZ2, USP4, PCSK7, MAF, DIP2A, PIGA, ZMAT3, CRACD, BTG1, MRAS, NXT2, ENPP6, UBE2D2, ESRRG, CPD, DGKE, CHST1, TNRC6A, ZNF3, COL2A1, SOCS5, MEX3B, ETV1, FHIP2A, LYSMD3, CRISPLD1, RNF216, ULK1, EEF1AKMT2, LCLAT1, KCNA4, PTPRG, RAPGEF4, ADAMTS18, PCDHA10, MIER1, PTP4A1, CLCN5, ACBD3, ACSL1, ARFIP1, RRAGD, ADGRF5, SASH1, NPAT, LDLR, ALCAM, KCNJ10, RCN2, HBP1, TRERF1, MRPS25, ITGA5, ABHD3, MAGOHB, DDAH1, TMEM9B, LHFPL3, ITPK1, BTBD7, HEY1, RAB27A, FBXO48, MLLT10, MIER3, MPHOSPH9, GNAI1, POPDC1, FRZB, CANX, RAB5A, ZIC5, FBXO11, DHX15

Column: NIHMS498343-supplement-1.xls-Supp_Table_4-Unnamed_6
Caption: cortex (VFC; BA 44,45), hippocampus (HIP), or cerebellum (CER) were retained (82 total samples, **Supplementary Table 11**)
Genes (321): DESI1, CLDN14, MDGA1, VCAN, PCSK2, PPM1F, RNF111, DIAPH2, SLC6A6, PRDM6, INSIG1, SACS, EHD4, PBRM1, DEDD, PDK4, TINAGL1, KLHL42, RANBP17, HOXB13, LHFPL6, BEST3, CNTN3, MCMBP, IPO4, GTPBP3, SORT1, PTBP1, NAPB, SLC25A24, SLC25A43, C1orf56, REST, CRIM1, SEC23IP, LEP, TMEM87B, ULK2, EP400, ECHDC1, CCDC43, SLC18A2, FOXP4, FLRT3, MYOCD, FSTL1, KCNMB2, GREB1, CALB2, AP4E1, KIAA2013, SCUBE2, MAP3K3, COL4A2, ZNF354A, RP2, YBX3, TNFAIP8, LYVE1, PLBD1, EIF4E, ADGRA1, ZNF365, RASD2, SMAP2, NEDD4, DOK6, LMNA, CLOCK, HLCS, SLC6A2, EIF4E3, CMTR2, PIGM, MTR, ASCL4, IKZF2, ZBTB41, FURIN, HLTF, BEND3, TNKS, TMTC1, PIK3C2A, SLC5A6, SIRT1, TNC, RPS6KA6, KCTD2, STARD13, KIF1B, CNMD, LURAP1L, TESK2, TRIM44, COL15A1, OTUD7B, TSC22D2, P3H1, MDGA2, SLC39A9, ANKRD13A, DDHD2, ZC3H12A, C11orf58, FOXP1, PCGF6, PRTG, SNX25, TOMM20, WDTC1, DIO2, ZBTB1, SPTLC2, ADCY5, UBASH3B, NXPE3, EMB, FRMD6, PALMD, PDGFC, ESRRB, ZKSCAN1, TBPL1, SH2B3, SRSF10, M6PR, MTHFD2, VAV3, SERINC5, SLC16A12, ANKH, WWP2, ENTPD7, CCSER2, TENT5D, PANK3, CSGALNACT1, BCL2L11, KLHL18, BCLAF1, PPAT, GNPNAT1, ENAH, BCL11A, HMGA2, SNX16, GSK3B, SOCS4, PHLDB2, CCNDBP1, RAB8A, SGMS2, FOXG1, ATP1B1, SLC14A1, BCL6, UACA, GPR137C, ZBTB14, DPF3, CCNG1, MAN1A2, PEAK1, PXDN, FBN2, CCDC6, ITGA6, DSE, NPTX1, PHF19, CCDC50, ONECUT2, ADAMTS6, TMEM63A, NUS1, TLK1, SLC24A2, PWWP3B, CAPZA1, ACOT7, ADAMTS3, FOXN2, HYCC2, PSD3, SRGN, AP1S2, XPO4, LAMP1, BRAF, IGFBP3, KCNJ2, MYPN, SHROOM4, SOCS5, SFXN2, MIER3, SLC50A1, SAMD8, CPEB2, SHC1, TULP4, FYTTD1, FAM107B, ABI1, MYO1C, STEAP3, ELAVL1, ANO1, LIN28A, DNAJC3, CNOT6L, SMARCD2, OGDHL, ZNF280D, RHOQ, KLF5, SUDS3, PARG, LDLRAP1, DYRK1B, ERICH3, PURA, AP3B1, TRAF3, SLC35B3, MAGT1, NOX4, OTULINL, MRE11, SIK1, STK3, POU2F1, DR1, OPN3, TTYH2, UBE3C, ALCAM, DHX40, LARP1, UNC80, MEF2C, SLC8A1, FARP1, TENT5C, ENPEP, BTBD10, MAEA, RMND5A, SPAG9, ONECUT1, CPEB3, FREM2, GABRB2, ITPRIPL2, CXCL11, PRPS2, ARX, ENTPD1, MPP3, FYCO1, PHF8, SPECC1L, DTD1, CUL4A, RNF144A, C21orf91, CEP104, SLC30A5, PRUNE1, NID2, SNX7, PLBD2, FAF2, CEP63, UHMK1, ZIC5, SCYL3, CCAR2, UNC13A, ATF1, GOLPH3, CACNB2, PDCD6IP, SNTB2, DLX3, B3GALNT2, PRDM1, ARFGEF2, SHISA2, FKBP7, GCH1, TRPM7, SLC4A1, LIN28B, RBMS3, ATL2, SLC26A2, MACF1, NAP1L1, GALNT3, COL9A1, TLNRD1, MME, DLGAP2, ENTPD5, PCGF5, FBN1, DNAJC14, C7orf25, IL6R, PIK3R3, DIXDC1, LRRTM4, MAP3K20, SNRK, CTNNA1, SZRD1, ARID1A, SLC20A2, VRTN
